Gene lists read by software from the paper's tables and supplementary files (Rummagene). Names were converted to human gene symbols, whatever the organism studied; row order is not kept.

Genes (6): C7, C12orf57, C2, C4A, C3, SUPT20H
Column: v1.xml-Table_4-atom_ID_1

Genes (7): C6, C9, SUPT20H, C5, C7, C3, C4A
Column: v1.xml-Table_4-atom_ID_2

Paper: PMC4489933
